Paper: PMC7788095
Source: Rummagene, which extracts columns of genes from supplementary tables. Genes are given as human symbols even where the study used another organism, and not in the table's order.

Column: mmc4.xlsx-Table_S2-Unnamed_10; mmc3.xlsx-Table_S2-Unnamed_10
Caption: Supplementary data 4
Genes (27): IL17RD, SMARCA4, ACACA, ARGLU1, ASPM, DBX2, CHKB, CCS, DMD, MAGEC1, LMNA, FBXO11, MYF6, LY9, MEGF10, TBX20, EGFR, TUBGCP4, USH2A, OR8B4, HYAL4, GRHL2, LRRK2, PAX3, PCDHA11, BMP5, NLGN1

Column: mmc4.xlsx-Table_S3_-_SNVs_in_Bulk_T1-Unnamed_6; mmc3.xlsx-Table_S3_-_SNVs_in_Bulk_T1-Unnamed_6
Caption: Supplementary data 4
Genes (120): NELL2, GLRA2, CD109, VPS45, DMD, LRRK2, ITM2C, NSA2, ZC2HC1A, PKHD1, CSMD1, AFP, PCDH18, AMPH, PRSS3, MUC5B, TSPYL2, USH2A, PIGT, MLIP, NUMA1, USP20, ZFHX4, SMC3, SLITRK1, NUDT10, ST3GAL6, RPL23, IGFALS, HYAL4, MYF6, IL1RAPL1, ARMCX2, GRB2, C1QTNF9B, RETN, UQCRB, PCDHB10, PGRMC1, ZNF596, ARGLU1, CYBB, UROC1, PARP10, SMARCA4, CBS, KRABD3, USP28, FMN2, SLC6A4, EDRF1, GPR6, KLHL4, CNTNAP4, KCNJ12, ZNF76, CDH23, PDZD2, YBX1, ATP4B, TRIM24, USP24, SMARCA2, SPOCK3, TBX20, LAMB4, XRN1, CYTIP, SLC60A1, ESRRB, SELP, PUS7, DCDC1, RCSD1, SNAP25, OR8B4, CHODL, TMEM135, COPG2, ADSL, IL17RD, CARD11, NELFCD, GRHL2, ZNF517, LACC1, PAX3, TRPC5, KMT2C, STIM2, ZNF264, ADGRA3, PI4KA, SIGLEC7, FBXO11, MYO16, AMOTL2, ZNF530, BMP5, NEK4, ATP5MJ, ARFGEF2, NEO1, ABCG1, SCRIB, LMNA, ARHGAP25, PCDH15, ZNF716, EML2, RBAK, FLNA, HADHA, NAV2, COL17A1, PCDHA7, SNRNP200, CIMAP1C, XKR5, MTMR4

Column: mmc4.xlsx-Table_S3_-_SNVs_in_Bulk_T1-Unnamed_11; mmc3.xlsx-Table_S3_-_SNVs_in_Bulk_T1-Unnamed_11
Caption: Supplementary data 4
Genes (121): SIGLEC7, SLC6A4, RPL23, PI4KA, PGRMC1, PRSS3, SCRIB, ESRRB, TRPC5, ARMCX2, PDZD2, OR8B4, CIMAP1C, MYO16, ARFGEF2, PCDH15, BMP5, ITM2C, PAX3, TMEM135, ATP4B, AMPH, RETN, PCDHA7, GRHL2, SNRNP200, CSMD1, ZNF596, COPG2, ATP5MJ, PUS7, FLNA, SMARCA4, CBS, STIM2, AMOTL2, CARD11, GRB2, PCDHB10, NELFCD, ZC2HC1A, C1QTNF9B, HYAL4, CHODL, NEK4, NSA2, PCDH18, CYTIP, ARHGAP25, ZNF530, TSPYL2, RCSD1, VPS45, MYF6, ARGLU1, HADHA, NEO1, CD109, SELP, IL17RD, ST3GAL6, ZNF517, NELL2, CDH23, ANKRD36C, IGFALS, SLC60A1, GLRA2, KMT2C, NUDT10, USP28, RBAK, FBXO11, COL17A1, SLITRK1, MTMR4, ADGRA3, EDRF1, NUMA1, KLHL4, ADSL, YBX1, ZFHX4, PIGT, EML2, PKHD1, MLIP, DCDC1, UROC1, ZNF76, SNAP25, USP20, USH2A, FMN2, MUC5B, NPIPA5, DMD, GPR6, TBX20, XKR5, LAMB4, TRIM24, NAV2, AFP, LACC1, ZNF716, UQCRB, CNTNAP4, SMC3, USP24, CYBB, IL1RAPL1, SMARCA2, LMNA, PARP10, XRN1, ZNF264, KRABD3, ABCG1, SPOCK3, LRRK2

Column: mmc4.xlsx-Table_S4_-_SNVs_in_Bulk_T2-Unnamed_6; mmc3.xlsx-Table_S4_-_SNVs_in_Bulk_T2-Unnamed_6
Caption: Supplementary data 4
Genes (151): RAB3GAP2, ZNF708, DNAH11, EGFR, PLXNA4, ZNF480, FAM13A, TOM1L2, CFAP46, RPL23, TRIOBP, ZNF675, ZNF724, HYAL4, ZNF678, MUC5B, OR9K2, KCNJ2, COXFA4, LPCAT1, CFHR3, GALNT17, NLGN1, USP24, ACACA, RRBP1, MYF6, AKT3, PCDH15, CRTAM, MAGEC1, PCDHA11, LIMK2, ZNF254, NPIPB7, ACACB, PRG4, POLE, PGRMC1, EDRF1, LILRB3, SLITRK1, LRRK2, MUC22, ACTR3B, TRIM28, PCDH18, SPATA31C2, FAM47C, SNRNP200, DNAJB11, ASPM, DGCR6L, COPG2, ZNF431, KIF4B, ZAN, ZNF716, MUCL3, ZNF729, SLX4, ARHGEF35, ZNF93, BTK, OR1S2, ZNF492, IL4R, ZNF91, USH2A, ZNF43, KLHL20, ITM2C, TXNDC2, ADAMTS19, TBX20, ZNF100, KIF9, COL4A2, AQP12A, ST3GAL6, ZNF322, FLNB, PRH2, TANGO6, CHKB, FNIP1, PCDHGA7, CUBN, ZNF253, RPTN, GRHL2, FLNA, JPH3, IL17RD, MCM10, MEGF10, LMNA, EHD3, TRMT1, LRRC8C, IGSF23, GOLGA6L2, LILRA1, FGF21, POPDC2, CDH23, TSPAN15, RCOR3, GRB2, AGO3, TCHH, NEK4, NCF4, AGAP5, TMLHE, PARP1, AFP, ZNF534, YBX1, C2CD2, ZNF264, PCSK2, ARF4, G3BP1, ZFHX4, RP1L1, ZNF737, ZNF626, OR2T2, ADGRA3, CCS, ZNF479, ZNF430, PIGT, AMPH, FRZB, FBXO11, GRK4, ZNF681, XRN1, ZNF572, ATP2C2, SELP, NR2C2, ZNF850, METTL25B, PAX3, NUDT10, NPHP4, SLC60A1, IQCK

Column: mmc4.xlsx-Table_S4_-_SNVs_in_Bulk_T2-Unnamed_11; mmc3.xlsx-Table_S4_-_SNVs_in_Bulk_T2-Unnamed_11
Caption: Supplementary data 4
Genes (152): ZNF253, USP24, FRZB, COPG2, HYAL4, RPL23, ZNF264, SELP, ZNF572, ZNF43, EHD3, SLITRK1, TXNDC2, RPTN, TOM1L2, G3BP1, ZNF850, CRTAM, OR1S2, TMLHE, PCDH18, ATP2C2, CCS, FGF21, NR2C2, ZNF430, SLC60A1, EGFR, ZNF254, ADGRA3, MUCL3, ZNF675, ACTR3B, POLE, RAB3GAP2, ST3GAL6, IQCK, ITM2C, SNRNP200, HNRNPCL2, LILRA1, ZNF492, ZNF729, MAGEC1, NEK4, TBX20, JPH3, LIMK2, FLNA, TRMT1, ZNF737, ZNF626, ZNF480, ZNF431, SPATA31C2, GOLGA6L2, NLGN1, ARHGEF35, ZNF534, FAM47C, BTK, XRN1, PAX3, ZNF93, NUDT10, PCDH15, FNIP1, NPHP4, AKT3, GRK4, KIF4B, SLX4, AGAP5, MYF6, FBXO11, ASPM, ZNF716, KLHL20, CUBN, MEGF10, AFP, AMPH, PCDHA11, FLNB, TRIOBP, FAM13A, RCOR3, ACACA, ARF4, MCM10, ZNF91, PCSK2, LRRC8C, RP1L1, CFHR3, TCHH, METTL25B, ZAN, IGSF23, PIGT, OR2T2, TSPAN15, DGCR6L, ZNF678, ZNF479, GRHL2, ZNF724, DNAJB11, CHKB, EDRF1, RRBP1, PARP1, TRIM28, IL17RD, TANGO6, KIF9, LILRB3, CDH23, AQP12A, ZNF681, LMNA, SRRM5, USH2A, KCNJ2, NCF4, DNAH11, ZNF708, OR9K2, ADAMTS19, GRB2, ZFHX4, MUC22, CFAP46, ZNF100, C2CD2, POPDC2, PRG4, TDRD15, IL4R, LPCAT1, ACACB, YBX1, AGO3, MUC5B, COL4A2, LRRK2, COXFA4, PLXNA4, NPIPB6, GALNT17, PCDHGA7, PGRMC1

Column: mmc4.xlsx-Table_S5_-_Indels_in_Bulk_T1-Unnamed_6; mmc4.xlsx-Table_S5_-_Indels_in_Bulk_T1-Unnamed_11; mmc3.xlsx-Table_S5_-_Indels_in_Bulk_T1-Unnamed_6; mmc3.xlsx-Table_S5_-_Indels_in_Bulk_T1-Unnamed_11
Caption: Supplementary data 4
Genes (8): SNX16, SHISA3, CEBPZ, CXXC1, EGFR, EPHA2, ZAN, TMEM120B

Column: mmc4.xlsx-Table_S6_-_Indels_in_Bulk_T2-Unnamed_6; mmc3.xlsx-Table_S6_-_Indels_in_Bulk_T2-Unnamed_6
Caption: Supplementary data 4
Genes (14): OR2T2, RALGAPB, NOSTRIN, ZP3, AKAP7, MYO5C, ERVV-2, EGFR, SHISA3, NCS1, EPHA2, CEBPZ, TRPM3, CXXC1

Column: mmc4.xlsx-Table_S6_-_Indels_in_Bulk_T2-Unnamed_11; mmc3.xlsx-Table_S6_-_Indels_in_Bulk_T2-Unnamed_11
Caption: Supplementary data 4
Genes (17): TRPM3, ZP3, SHISA3, AKAP7, CXXC1, MYO5C, EPHA2, AK2, GOLGA8K, FRMPD3, EGFR, ERVV-2, NOSTRIN, CEBPZ, RALGAPB, NCS1, OR2T2

Column: mmc4.xlsx-Table_S8_-_SNV_SC-Unnamed_6; mmc3.xlsx-Table_S8_-_SNV_SC-Unnamed_6
Caption: Supplementary data 4
Genes (54): BMP5, ACACA, YBX1, DBX2, ZNF264, PCDHA11, PIGT, LY9, HYAL4, ASPM, NPIPB7, GRHL2, CCS, NEK4, TUBGCP4, LRRK2, XRN1, ZNF480, MEGF10, NLGN1, CHKB, MYO16, SLITRK1, LRRC8C, PCDH18, SMC3, G3BP1, ARGLU1, SNRNP200, LMNA, AFP, CHODL, COXFA4, MAGEC1, IL17RD, MYF6, USP24, DMD, GLRA2, COPG2, C6orf52, CNTNAP4, PRSS3, USH2A, TSPYL2, PAX3, TBX20, EDRF1, GRB2, NEO1, PARP1, ST3GAL6, PGRMC1, COL17A1

Column: mmc4.xlsx-Table_S8_-_SNV_SC-Unnamed_11; mmc3.xlsx-Table_S8_-_SNV_SC-Unnamed_11
Caption: Supplementary data 4
Genes (55): SNRNP200, LRRK2, YBX1, DBX2, NEK4, MYF6, C6orf52, IL17RD, COXFA4, XRN1, USP24, LRRC8C, PIGT, NPIPB6, LY9, ACACA, MEGF10, ST3GAL6, TBX20, PAX3, SMC3, ZNF264, CHODL, COL17A1, MAGEC1, BMP5, USH2A, SLITRK1, PGRMC1, NLGN1, EDRF1, GLRA2, TUBGCP4, CNTNAP4, CHKB, TDRD15, MYO16, AFP, PRSS3, GRHL2, COPG2, ARGLU1, PARP1, TSPYL2, DMD, PCDH18, NEO1, HYAL4, LMNA, G3BP1, GRB2, CCS, ASPM, ZNF480, PCDHA11

Column: mmc4.xlsx-Table_S9_-_INDEL_SC-Unnamed_6; mmc4.xlsx-Table_S9_-_INDEL_SC-Unnamed_11; mmc3.xlsx-Table_S9_-_INDEL_SC-Unnamed_6; mmc3.xlsx-Table_S9_-_INDEL_SC-Unnamed_11
Caption: Supplementary data 4
Genes (12): TRPM3, ACSL4, SYNGAP1, TTN, CCDC74A, RALGAPB, CEBPZ, SHISA3, PSME4, CXXC1, KIF13B, EGFR

Column: mmc4.xlsx-Table_S10_-_Bladder_cancer_B-Unnamed_6; mmc3.xlsx-Table_S10_-_Bladder_cancer_B-Unnamed_6
Caption: Supplementary data 4
Genes (193): HEPH, HECTD1, ZNF75A, ABCA3, GRAMD1C, TEKT4, PIGQ, KRTAP1-5, DHX57, NEUROD4, GOLGA6D, UGT2B10, SYTL3, HLA-B, HSD11B1, CEACAM7, SF3A1, CPSF3, UPK1B, OR2Y1, VANGL2, KMT2C, CNTNAP3, ITIH1, SIGLEC10, H1-2, MIB1, CFAP91, OR2M5, CYP2A13, LNX2, NFX1, ZNF468, KIR3DL1, KRTAP4-9, GPR149, KRT38, DPYD, RBMXL1, GNA12, ACTN1, CHEK2, NDUFAF3, SF3B1, BMS1, GYPB, CEP85, MADD, PRDM9, SLC38A9, ALG1, CYP2A6, GUCY1A2, RAB3A, CYBB, PCDHB4, LILRA1, COPS6, KIAA1958, KRTAP1-1, EIF2AK4, GPATCH8, BAGE3, AADACL4, ASTN1, ARHGAP5, NFATC3, GPR171, HLA-DQB2, VAMP3, SIN3A, KIF20B, HS6ST1, OXGR1, PAK2, CHUK, USP6, MTOR, MACF1, SLC35G6, KRT35, PSIP1, TARBP1, RPL3, MTTP, TBATA, REG3A, FCGBP, UBXN2A, ZNF502, FHOD1, NIPBL, FERMT1, UGDH, PCDHB2, CHD6, FAM193A, CDK7, SCNN1A, ZNF705G, MYO5B, ZNF785, POTEI, FRG1, CDC27, ZNF280B, ARHGAP11A, ATM, PLG, DNAAF9, ANAPC1, ABCA9, SAMD15, CPB1, CLCC1, CHSY1, TMBIM4, KLRC1, GNA15, GEMIN5, PCDHGA3, TACR3, SVIL, DRD5, C9orf72, TBX4, DCTN3, OR52E8, KIR2DL3, PARP4, TMEM14B, DNAH8, UGT2B11, IKZF5, COL6A3, TCEAL3, ACTG2, BRD7, NDUFV2, NMNAT1, LARP4B, HSPD1, METTL14, NOP56, CRYGC, CMTM5, AGGF1, KCTD18, PARD3B, ADAM21, NBPF10, CPEB2, MCTP1, CCSER1, EPS8L3, GNAQ, LILRA2, AAGAB, CFTR, POTEJ, ADH1A, COQ8A, KRTAP3-2, LRRIQ3, PRH2, POTEE, SP110, NUP210L, MAN1C1, PCDH19, RHPN2, COL11A1, FKTN, BMPR1A, IGBP1, GBP1, PANX3, REDIC1, OR2T8, HCN3, CAMTA2, PKHD1L1, TRIM51, CYP4A11, PARP1, LAIR1, NASP, ADAM9, ITSN1, NT5C2, TKTL2, KRT4, USP37

Column: mmc4.xlsx-Table_S10_-_Bladder_cancer_B-Unnamed_11; mmc3.xlsx-Table_S10_-_Bladder_cancer_B-Unnamed_11
Caption: Supplementary data 4
Genes (193): NOP56, NDUFAF3, GPR171, FHOD1, VAMP3, CYBB, LNX2, ANAPC1, CPEB2, PRDM9, HSD11B1, TARBP1, RAB3A, SIGLEC10, CFAP91, C9orf72, ITIH1, MAN1C1, KIF20B, ABCA3, BRD7, HCN3, ZNF705G, AADACL4, LILRA1, REDIC1, DRD5, CNTNAP3, LARP4B, TEKT4, PKHD1L1, UGT2B10, FRG1, CYP2A13, NEUROD4, OR2Y1, COL6A3, FCGBP, PAK2, ARHGAP11A, VANGL2, KLRC1, PCDH19, NIPBL, PARP4, ALG1, DPYD, GNAQ, SF3A1, RHPN2, GEMIN5, FERMT1, LRRIQ3, POTEI, LAIR1, IGBP1, HECTD1, SYTL3, H1-2, TMBIM4, GPR149, MACF1, NASP, ADAM21, SLC38A9, SIN3A, NUP210L, PCDHB2, CYP4A11, RBMXL1, BMS1, ZNF502, ITSN1, OR2T8, KIAA1958, AGGF1, DNAAF9, ZNF785, TMEM14B, ACTG2, GNA12, KIR3DL1, TBATA, FKTN, ASTN1, DCTN3, TACR3, POTEE, NDUFV2, CHD6, NFATC3, USP6, CEACAM7, CCSER1, DNAH8, KRTAP1-5, KRT4, OXGR1, COQ8A, RPL3, KRTAP1-1, OR52E8, ADH1A, GYPB, UPK1B, FAM193A, SP110, MTOR, TBX4, GPATCH8, XPO5, TKTL2, PIGQ, GNA15, METTL14, KRT35, COPS6, CEP85, PANX3, HLA-DQB2, MADD, UBXN2A, KCTD18, DHX57, CAMTA2, SLC35G6, MTTP, CHEK2, GRAMD1C, CHSY1, PSIP1, PCDHB4, TRIM51, SF3B1, KRT38, ATM, SCNN1A, PARP1, GOLGA6D, CPB1, ABCA9, CDC27, KIR2DL3, UGT2B11, ZNF468, NMNAT1, NBPF10, COL11A1, CLCC1, TCEAL3, KMT2C, GUCY1A2, IKZF5, PCDHGA3, MCTP1, UGDH, LILRA2, HSPD1, AAGAB, NFX1, CRYGC, CPSF3, PRH2, KRTAP3-2, OR2M5, HLA-B, EPS8L3, CHUK, EIF2AK4, PARD3B, USP37, ZNF280B, MYO5B, PLG, ARHGAP5, HS6ST1, NT5C2, KRTAP4-9, SVIL, REG3A, CMTM5, CYP2A6, HEPH, POTEJ, MIB1, GBP1, BMPR1A, ADAM9, CFTR, ZNF75A, CDK7, ACTN1, SAMD15

Column: mmc4.xlsx-Table_S12_-_Bladder_SNVs_SC-Unnamed_6; mmc3.xlsx-Table_S12_-_Bladder_SNVs_SC-Unnamed_6
Caption: Supplementary data 4
Genes (82): ABCA9, SEMA6B, NDRG1, DNAH8, CPS1, CYP4A11, CFAP91, DHX57, MAST1, FGFR3, ADAM9, SAMD15, ZNF502, DAND5, USP37, REDIC1, SIPA1L3, SERPINA1, FHOD1, CHD6, BMPR1A, GPATCH8, C12orf57, NUP85, PSIP1, GLB1L2, ZNF75A, LRRC4B, KIAA1958, RPL3, GRAMD1C, NOP56, COL6A3, FCGBP, ZNF705G, VAMP3, SLC38A9, PARP1, ITIH1, ABCA3, HSD11B1, CEACAM7, LSAMP, DMPK, MIB1, TUBB2B, ZMYM3, NUAK2, HELB, COQ8A, UBXN2A, CPSF3, RIOK2, UGDH, PRH2, ATP2A3, PANX3, SF3B1, MTTP, TBATA, NFATC3, EPS8L3, KIR3DL1, GEMIN5, AADACL4, NEUROD4, RAB3GAP2, PRICKLE1, AQP7, EIF2AK4, FAM193A, NUP210L, LARP4B, ATM, PCDH19, COPS6, CAMTA2, NT5C2, SP110, UBC, GPR171, ACTN1

Column: mmc4.xlsx-Table_S12_-_Bladder_SNVs_SC-Unnamed_11; mmc3.xlsx-Table_S12_-_Bladder_SNVs_SC-Unnamed_11
Caption: Supplementary data 4
Genes (83): COPS6, ACTN1, GRAMD1C, MTTP, DMPK, AADACL4, UBC, CPS1, FGFR3, CAMTA2, HSD11B1, ABCA3, SIPA1L3, CNKSR3, KIR3DL1, PRH2, RIOK2, ATM, GEMIN5, PCDH19, NEUROD4, TBATA, COL6A3, LRRC4B, BMPR1A, SAMD15, PRICKLE1, MIB1, PANX3, SF3B1, PARP1, ZNF502, SEMA6B, CEACAM7, SERPINA1, UBXN2A, NUAK2, KIAA1958, NDRG1, ADAM9, LSAMP, TUBB2B, RAB3GAP2, AQP7, EPS8L3, NUP210L, FCGBP, USP37, NOP56, REDIC1, CYP4A11, GLB1L2, C12orf57, HELB, DNAH8, ATP2A3, NUP85, FHOD1, ITIH1, PSIP1, GPR171, NFATC3, COQ8A, VAMP3, UGDH, NT5C2, EIF2AK4, MAST1, DAND5, CPSF3, ZNF705G, ZMYM3, DHX57, LARP4B, CFAP91, SLC38A9, CHD6, GPATCH8, RPL3, ABCA9, FAM193A, ZNF75A, SP110

Column: mmc4.xlsx-Table_S13_-_Bladder_INDELs_SC-Unnamed_6; mmc3.xlsx-Table_S13_-_Bladder_INDELs_SC-Unnamed_6
Caption: Supplementary data 4
Genes (50): ARFGEF1, SLC2A1, BMP1, CBX4, CCDC146, DYRK1B, MLLT1, ADCY6, GATAD2A, OSBPL2, ZEB1, RBL1, MSI1, CPAMD8, PTPN23, TNS2, AXL, TPST2, IL10RA, DCHS2, STX1B, FOXP4, ALG12, TYK2, COL5A1, ALDH2, MTMR3, TBX6, TSPAN7, MAP1A, SH3BP2, IDH3G, CAMTA2, COL9A2, DGKA, PER3, ARAP1, KMT2A, FOXM1, HOXC6, SLC16A1, APEH, ZBTB7C, JUP, KLHL42, FOXO4, KLHDC3, FUZ, QPCTL, MYO6

Column: mmc4.xlsx-Table_S13_-_Bladder_INDELs_SC-Unnamed_11; mmc3.xlsx-Table_S13_-_Bladder_INDELs_SC-Unnamed_11
Caption: Supplementary data 4
Genes (52): SH3BP2, MLLT1, GATAD2A, COL5A1, CBX4, ALG12, SLC4A2, IL10RA, RBL1, MYO6, FOXP4, TYK2, TBX6, FUZ, BMP1, ARFGEF1, QPCTL, DYRK1B, KLHDC3, ADCY6, MSI1, CPAMD8, MTMR3, FOXO4, ARAP1, SLC2A1, HOXC6, COL9A2, FOXM1, DCHS2, ALDH2, ZBTB7C, RASGRP2, JUP, DGKA, IDH3G, ZEB1, CAMTA2, TNS2, MAP1A, TPST2, AXL, CCDC146, TSPAN7, SLC16A1, APEH, OSBPL2, STX1B, KLHL42, KMT2A, PTPN23, PER3
